Paper: PMC11739095
Gene lists read by software from the paper's tables and supplementary files (Rummagene). Names were converted to human gene symbols, whatever the organism studied; row order is not kept.

Column: fimmu-15-1488894.nxml-Table_1-Gene
Genes (13): BMP2, CDC25A, CDC25B, CDCA2, DUSP21, DUSP4, GAPDH, GNA12, HDDC2, LPIN3, LRRK2, MTMR11, PLPPR3

Column: fimmu-15-1488894.nxml-Table_2-mRNA; fimmu-15-1488894.nxml-Table_2-Ensemble_ID; fimmu-15-1488894.nxml-Table_4-mRNAs
Genes (12): BMP2, CDC25A, CDC25B, CDCA2, DUSP21, DUSP4, GNA12, HDDC2, LPIN3, LRRK2, MTMR11, PLPPR3
